Paper: PMC6704589
Gene lists read by software from the paper's tables and supplementary files (Rummagene). Names were converted to human gene symbols, whatever the organism studied; row order is not kept.

Column: etm-18-03-2140.nxml--A_Hypomethylated_and_upregulated_genes
Caption: prognosis-associated genes were further explored in the TCGA database for verification. As presented in **Table IV**  Validation of the expression and methylation level of hub genes and prognosis-associated genes in The Cancer Genome AtlasGeneIL8MMP9CDK1OAS1CXCL10MMP2CLEC5AEMP3SLC43A3STEAP3TNFAIP6APOBEC3GB, Hypermethylated and downregulated genesSSTNPYADCY2
Genes (15): NPY, EMP3, OAS1, CXCL8, SLC43A3, CXCL10, TNFAIP6, SST, MMP2, STEAP3, ADCY2, CDK1, MMP9, CLEC5A, APOBEC3G
